Paper: PMC11167081
Source: Rummagene, which extracts columns of genes from supplementary tables. Genes are given as human symbols even where the study used another organism, and not in the table's order.

Column: DataSheet_2.xlsx-Ark1-Germline_syndrome
Genes (7): BRCA2, CDKN1B, CHEK2, MEN1, MUTYH, PTEN, VHL
